Paper: PMC7795884
Gene lists read by software from the paper's tables and supplementary files (Rummagene). Names were converted to human gene symbols, whatever the organism studied; row order is not kept.

Column: cancers-13-00127.nxml--Targets_Pathways
Caption: by miRs in different cell types of the TME is discussed and summarized in **Table 1**  MiRs involved in tumor–stroma metabolic crosstalkIDH3aPKM2MYCMAP3K/ERK1/2/PPARgAMPKREDD1CDAinsulin-Akt-mTORHDAC11MYC EOMESINPP5DGLUT1EZH2
Genes (8): SLC2A1, MYC, HDAC11, DDIT4, EZH2, CDA, INPP5D, PKM
